Source: Rummagene, which extracts columns of genes from supplementary tables. Genes are given as human symbols even where the study used another organism, and not in the table's order.

Genes (6): COL11A1, COL3A1, COL5A2, FBN1, MYH11, SKI
Column: JAH3-8-e013277.nxml--Gene
Caption: fIA patients each carried a different rare variant (minor allele frequency <0.01): splice‐donor variant COL**5**  Rare Variants Found Among 33 Patients With Fusiform Intracranial Aneurysm in the Genetic Screening of 37 Genes Associated With Aortic AneurysmsSKIFBN1COL3A1MYH11COL11A1COL5A2

Paper: PMC6818001
